Paper: PMC2734954
Source: Rummagene, which extracts columns of genes from supplementary tables. Genes are given as human symbols even where the study used another organism, and not in the table's order.

Column: v1.xml-Table_1-Unnamed_4
Genes (74): ARMC2, OSTM1, PDSS2, FOXE1, SLC7A11, RSPO3, BARX1, PRRX1, FGFR1, PKN2, TRIM14, FGF18, STAT3, AUH, COL27A1, TAAR6, NT5DC1, CYLC2, EPHX1, WSB1, QRSL1, GABBR2, ITGB3, TCF21, ERBB2, SLC2A12, TGFBR1, STAT5B, TGFBR3, FOXO3, DPF3, GIPC2, TGFA, SCML4, LHX8, GART, LAMA4, HNF1A, BMP7, IKZF3, PAX9, FBP1, FZD7, TLR4, MTRR, HS3ST5, OSR1, PRUNE1, FYN, SASH1, MTRF1L, GABRB3, MTHFD1L, HSF2, SERINC1, IRF6, RNF217, ANKS6, CDH2, SUMO1, NECTIN1, PTPN3, RWDD1, PALM2AKAP2, TMEM38B, SLC12A5, NRXN3, PDGFRA, LIPC, EPHB3, ADAM17, ZNF462, SNX3, AHCY

Column: v1.xml-Table_2-Gene
Genes (22): FOXE1, ERBB2, FGF18, SLC12A5, SCML4, TGFA, CYLC2, TCF21, TAAR6, GABRB2, ANKS6, LIPC, AHCY, NRXN3, ITGB3, DPF3, GART, IRF6, GABRB3, LAMA4, BMP7, TGFBR1
